Source: Rummagene, which extracts columns of genes from supplementary tables. Genes are given as human symbols even where the study used another organism, and not in the table's order.

Genes (6): STAT1 OAS1 GAPDH ISG15 IFIT3 RIGI
Column: mbio.01789-26-s0001.docx-7-Gene

Paper: PMC13712887
